Paper: PMC9298016
Gene lists read by software from the paper's tables and supplementary files (Rummagene). Names were converted to human gene symbols, whatever the organism studied; row order is not kept.

Column: JIMD-45-353-s002.xlsx-VSTData-The_expression_levels_of_IEM_genes_in_all_samples_after_DESeq2_normalization_followed_by_variance_stabilization_transformation_VST
Caption: different collaborating University Centers (MEC‐2014‐060; STEM 1‐402/K). Liver cells were isolated as described previously (**Supporting Information**)  Appendix S1: Supporting Information  Click here for additional data file
Genes (679): AASS, ABAT, ABCB11, ABCC8, ABCD1, ABCD2, ABCD3, ABCD4, ABCG5, ABCG8, ABHD12, ABHD5, ACACA, ACAD8, ACAD9, ACADM, ACADS, ACADSB, ACADVL, ACAT1, ACAT2, ACBD5, ACO2, ACOX1, ACOX2, ACSF3, ACSL4, ACY1, ADA, ADCK5, ADCY5, ADK, ADSL, AGA, AGK, AGL, AGPAT2, AGPS, AGXT, AHCY, AK1, AK2, AKR1D1, ALAD, ALAS2, ALDH18A1, ALDH1A3, ALDH2, ALDH3A2, ALDH4A1, ALDH5A1, ALDH6A1, ALDH7A1, ALDOA, ALDOB, ALG1, ALG10, ALG11, ALG12, ALG13, ALG14, ALG2, ALG3, ALG6, ALG8, ALG9, ALOX12B, ALPL, AMACR, AMN, AMPD1, AMPD3, AMT, AP1S1, AP3B2, APOC2, APRT, ARG1, ARSA, ARSB, ASAH1, ASL, ASNS, ASPA, ASS1, ATIC, ATP1A1, ATP6AP1, ATP6V0A2, ATP6V1A, ATP6V1E1, ATP7A, ATP7B, ATP8B1, AUH, B3GALNT1, B3GALNT2, B3GALT6, B3GAT3, B3GLCT, B4GALT1, B4GALT7, B4GAT1, BAAT, BCAT1, BCAT2, BCKDHA, BCKDHB, BCKDK, BCO1, BLVRA, BMP2, BPGM, BPNT2, BTD, C1GALT1C1, CA5A, CAD, CANT1, CAT, CBS, CEL, CERKL, CERS3, CFTR, CHIT1, CHKB, CHST14, CHST3, CHST6, CHSY1, CLCN7, CLN3, CLN5, CLN6, CLN8, CLPB, CMAS, COG1, COG2, COG4, COG5, COG6, COG7, COG8, COMT, COQ2, COQ4, COQ5, COQ6, COQ7, COQ8A, COQ8B, COQ9, CP, CPOX, CPS1, CPT1A, CPT2, CRAT, CRPPA, CTH, CTNS, CTSA, CTSC, CTSD, CTSK, CUBN, CYB561, CYB5R3, CYP11A1, CYP11B1, CYP17A1, CYP19A1, CYP1B1, CYP21A2, CYP27A1, CYP27B1, CYP2R1, CYP2U1, CYP7B1, D2HGDH, DAO, DBH, DBT, DCXR, DDC, DDHD1, DDOST, DEGS1, DGAT1, DGKE, DGUOK, DHCR24, DHCR7, DHDDS, DHFR, DHODH, DLD, DMGDH, DNAJC12, DNAJC19, DNM1L, DNM2, DNMT1, DNMT3B, DOLK, DPAGT1, DPM1, DPM2, DPM3, DPYD, DPYS, DTYMK, EBP, ECHS1, ELOVL1, ELOVL4, ENO3, EOGT, EPHX1, EPHX2, ETFA, ETFB, ETFDH, ETHE1, EXT1, EXT2, FA2H, FAH, FAR1, FBP1, FCSK, FDFT1, FECH, FH, FKRP, FKTN, FLAD1, FMO3, FOLR1, FTCD, FUCA1, FUT2, FUT6, FUT8, G6PC1, G6PC3, G6PD, GAA, GAD1, GALC, GALE, GALK1, GALM, GALNS, GALNT3, GALT, GAMT, GANAB, GATM, GBA1, GBA2, GBE1, GCDH, GCH1, GCK, GCLC, GCLM, GCSH, GFPT1, GK, GLA, GLB1, GLDC, GLRX5, GLS, GLUD1, GLUL, GLYCTK, GM2A, GMPPA, GMPPB, GMPS, GNE, GNMT, GNPAT, GNPTAB, GNPTG, GNS, GOT1, GOT2, GPD1, GPD1L, GPHN, GPI, GPT2, GPX1, GRHPR, GSS, GUSB, GYG1, GYS1, GYS2, H6PD, HADH, HADHA, HADHB, HAGH, HAO1, HEXA, HEXB, HFE, HGD, HGSNAT, HIBADH, HIBCH, HK1, HLCS, HMBS, HMGCL, HMGCS2, HMOX1, HNF1A, HNF4A, HOGA1, HPD, HPRT1, HS6ST1, HSD11B1, HSD11B2, HSD17B10, HSD17B4, HSD3B2, HSD3B7, HTRA2, HYAL1, IDH2, IDH3B, IDI1, IDS, IDUA, IMPDH1, INPP5E, INPPL1, INSR, IREB2, ITCH, ITPA, IVD, KCNA2, KCNJ11, KGD4, KMT2A, KMT2D, L2HGDH, LAMP2, LARGE1, LCAT, LCT, LDHA, LDHB, LDHC, LDHD, LFNG, LIAS, LIPA, LIPC, LIPT1, LIPT2, LMBRD1, LPIN1, LPIN2, LPL, LRAT, LTC4S, LYST, MAN1B1, MAN2B1, MANBA, MAOA, MAT1A, MBOAT7, MCCC1, MCCC2, MCEE, MCOLN1, MDH1, MFSD2A, MFSD8, MGAT2, MINPP1, MLYCD, MMAA, MMAB, MMACHC, MMADHC, MMUT, MOCOS, MOCS1, MOCS2, MOGS, MPDU1, MPI, MRPL44, MSMO1, MTHFD1, MTHFR, MTM1, MTMR2, MTR, MTRR, MVK, NADK2, NAGA, NAGLU, NAGS, NANS, NAXE, NBAS, NEU1, NGLY1, NMNAT1, NNT, NPC1, NPC2, NPL, NSD1, NSDHL, NT5C3A, NT5E, NUS1, OAT, OCRL, OPA3, OPLAH, OTC, OXCT1, PAH, PANK2, PC, PCBD1, PCCA, PCCB, PCK1, PCK2, PCYT1A, PCYT2, PDSS1, PDSS2, PEPD, PEX1, PEX10, PEX11B, PEX12, PEX13, PEX14, PEX16, PEX19, PEX2, PEX26, PEX3, PEX5, PEX6, PEX7, PFKM, PGAP1, PGAP2, PGAP3, PGK1, PGM1, PGM3, PHGDH, PHKA1, PHKA2, PHKB, PHKG1, PHKG2, PHYH, PIGA, PIGB, PIGC, PIGL, PIGM, PIGN, PIGO, PIGP, PIGQ, PIGT, PIGV, PIK3CA, PIK3R1, PIK3R2, PIK3R5, PIKFYVE, PIP5K1C, PKLR, PLA2G5, PLA2G6, PLA2G7, PLCB1, PLCB4, PLCD1, PLCE1, PLCG2, PLIN1, PLOD1, PLOD2, PLOD3, PLPBP, PMM2, PNLIP, PNMT, PNP, PNPLA2, PNPLA6, PNPO, POFUT1, POGLUT1, POLG, POLR3A, POLR3B, POMGNT1, POMGNT2, POMK, POMT1, POMT2, PPCS, PPM1K, PPOX, PPT1, PRKAG2, PRKCSH, PRODH, PRPS1, PSAP, PSAT1, PSPH, PTEN, PTGIS, PTPN11, PTS, PUS3, PYCR1, PYCR2, PYGL, PYGM, QDPR, RBCK1, RDH12, RDH5, RFT1, RINT1, RPE65, RPIA, RXYLT1, SARDH, SAT1, SC5D, SCARB2, SCP2, SCYL1, SEC23B, SELENBP1, SEPSECS, SERAC1, SGSH, SI, SLC10A7, SLC12A1, SLC13A3, SLC16A1, SLC17A5, SLC18A2, SLC22A12, SLC22A5, SLC25A1, SLC25A13, SLC25A15, SLC25A19, SLC25A20, SLC25A21, SLC25A32, SLC25A38, SLC25A42, SLC28A1, SLC2A1, SLC2A2, SLC2A9, SLC30A10, SLC33A1, SLC35A1, SLC35A2, SLC35A3, SLC35C1, SLC35D1, SLC37A4, SLC39A14, SLC39A4, SLC39A8, SLC3A1, SLC44A1, SLC46A1, SLC52A1, SLC52A2, SLC52A3, SLC5A1, SLC5A2, SLC6A19, SLC6A8, SLC7A7, SLC7A9, SLCO1B1, SLCO1B3, SMPD1, SMS, SNX14, SOD1, SOD2, SPR, SPTLC1, SPTLC2, SQOR, SRD5A2, SRD5A3, SSR4, ST3GAL3, ST3GAL5, STAR, STS, STT3A, STT3B, SUCLA2, SUCLG1, SUCLG2, SUGCT, SUMF1, SUOX, TALDO1, TANGO2, TAT, TBXAS1, TCIRG1, TCN2, TECR, TH, TIMM50, TK2, TKFC, TKT, TMEM165, TMEM70, TMLHE, TPI1, TPK1, TPMT, TPP1, TRAK1, TRAPPC11, TRAPPC2L, TREH, TUSC3, TYMP, TYMS, TYRP1, UGT1A1, UMPS, UPB1, UROC1, UROD, UROS, VMA12, VMA21, VMA22, VPS13B, VPS33A, XDH, XYLT1, XYLT2
